Paper: PMC11140600
Source: Rummagene, which extracts columns of genes from supplementary tables. Genes are given as human symbols even where the study used another organism, and not in the table's order.

Column: Table1.XLSX-Sheet1-Gene
Genes (357): U2AF1, CALR, CDKN2B, LMO1, IKBKE, FGFR4, SMO, SOX2, EIF1AX, PTPRT, SLFN11, WWTR1, PIK3R3, MEF2B, POT1, MYCL, PRKCI, MED12, LATS1, PALB2, RELA, RAC2, PIK3C3, SHQ1, PRDM1, SQSTM1, MSH6, RNF43, KIT, MTOR, GRIN2A, PIK3R2, YES1, RAD21, VTCN1, FUS, NUF2, FGF19, FLT4, SMYD3, JAK2, POLE, RYBP, EED, INHA, IRF2, CENPA, BBC3, PARP1, ELF3, MYD88, CRLF2, CSF3R, PAX5, ERCC4, PNRC1, SRSF2, GATA2, CCN6, CREBBP, ERCC5, FANCM, PHOX2B, MTA1, JUN, SDHD, SERPINB4, BCL2, EIF4A2, GNA11, PPP6C, ETV5, LMO3, CYLD, AR, CHEK1, CDKN1A, GATA1, ALOX12B, MSH3, MRE11, SDHA, IFNGR1, PAK1, FGFR1, SLX4, H3-5, NT5C2, CCND2, RAD51B, CRTC2, ERBB2, CDK6, RINT1, EME1, KRAS, ICOSLG, TCF7L2, AURKB, ELOC, PIK3CD, NBN, PHF6, CUL4A, TENT5C, DIS3, ARFRP1, RASA1, SOX17, EPHB1, PRKN, TRAF3, CUX1, PRKAR1A, FYN, MPL, TOP2A, CHD4, AKT3, VEGFA, ARAF, SRC, CRKL, SMARCE1, INPPL1, PRDM14, CDK12, PDGFRA, RSPO3, TNFAIP3, IL7R, PRSS8, SLIT2, TRIM37, CDK9, NKX2-1, RBL2, LZTR1, KLF5, EPCAM, CDH4, FLT1, NTRK1, CIC, FGF4, H3-3A, DNMT3A, RHBDF2, LATS2, MAX, PIK3CG, TBX3, SOCS1, PTK2, PIK3C2G, NOTCH2, LYN, RBM10, ARID2, PTPRS, H3-3B, HGF, CDK4, MDC1, ID4, CUL3, DCUN1D1, OGG1, CTCF, BIRC3, KMT2B, ABRAXAS1, PIK3CB, SESN3, STAT4, TOP1, RPTOR, MSI2, FGF10, TP63, DROSHA, FLCN, MAPK1, EGFR, RAD51, FGFR3, SUFU, H3C14, BRIP1, HLA-B, CCNQ, B2M, FANCG, TSC2, IKZF1, MAPKAP1, HLA-A, PRF1, CCND1, MUS81, FANCC, CBL, COP1, GNAS, SESN1, TSC1, JAK3, FANCI, FGF6, AURKA, FOXA1, JAZF1, BCL2L1, MYC, NSD3, FAS, FH, PREX2, MKNK1, FANCL, UPF1, XPO1, AGO2, AKT2, PPM1D, ARID5B, MALT1, FGF3, EPHA3, MAP3K1, RTEL1, KLHL6, BMPR1A, EPHA5, BTK, POLD1, GLI1, MSH2, EPHA7, ZBTB2, PDCD1, CARD11, RHOH, GNAQ, MDM2, FANCE, ERCC1, GID4, PDCD1LG2, SPTA1, PRKDC, IL10, CBFB, PTPN11, RRAGC, IGF1R, CMTR2, RPS6KB2, INHBA, RECQL4, ALB, EXT1, SOX9, TERT, HSD3B1, SPEN, MCM8, CD274, FUBP1, GAB2, MDM4, CSDE1, MSI1, RET, AXIN1, CD58, PMS1, ETV1, MAP2K1, PIK3C2B, RARA, CDC73, BTG1, SHOC2, SH2B3, ERG, H3-4, PIM1, RAF1, BTG2, RIT1, VHL, BCL6, REL, IRS1, SETBP1, MAPK3, NRAS, RHPN2, NSD1, ZRSR2, FGF23, RAD51D, ZNF217, NTRK2, NFKBIA, PRKD1, DDR2, ZNF703, KDR, MYCN, NSD2, INPP4B, MET, AMER1, ABL1, ESR1, CD79B, CIITA, PARP2, XRCC1, ADGRA2, H3C13, XRCC3, PLCG2, RICTOR, PMAIP1, CTNNB1, KMT5A, MUTYH, PTCH1, DICER1, NTHL1, HSP90AA1, CDKN1B, KAT6A, ERCC2, MAP2K4, NPM1, MYOD1, TET2, MYBL1, SDHC, PPP2R1A, SMAD3, NFE2L2, UIMC1, RRAS, SERPINB3, BRD4, MCL1, SGK1, CRTC1, TMPRSS2, FGFR2, CEBPA, BABAM1
